Source: Rummagene, which extracts columns of genes from supplementary tables. Genes are given as human symbols even where the study used another organism, and not in the table's order.

Genes (5): IL6, CNTF, BDNF, NTF3, NGF
Column: ADVS-12-e11019-s001.pdf-0-TNF-a

Paper: PMC12667534
